Paper: PMC5608636
Source: Rummagene, which extracts columns of genes from supplementary tables. Genes are given as human symbols even where the study used another organism, and not in the table's order.

Column: nihms863507.pdf-0-Protein_name
Genes (17): ATP6AP2, CNOT3, DNMT1, INTS9, MACF1, NRDC, PRXL2A, PSME4, RAB5C, RALGAPB, RETSAT, RNMT, RTRAF, SLC7A6, TCF3, TRIR, ZFPL1

Column: nihms863507.pdf-0-Protein_name_1; nihms863507.nxml--Protein_name_1
Caption: on the results of bioinformatics analysis with programs including TargetScan, RNAhybrid, Findtar, and Pita (**Table 2**)  Fold changes for selected proteins identified in miR-K6-5p-transduced HUVECs using TMT quantificationRep1TCF3CD82B4GALT58:1:0APPGANAB
Genes (17): ADAM10, ARPC3, BRIX1, C8orf33, CD47, CD82, COX20, DCTN1, ECT2, INTS5, KATNAL2, MPZL1, PDCL3, RIOX1, RIT1, TRIM23, WDR36

Column: nihms863507.pdf-0-Protein_name_2; nihms863507.nxml--Protein_name_2
Genes (17): AASS, B4GALT5, CCNB2, CD320, CFDP1, COX6A1, DHCR24, FBXL6, L1CAM, LUC7L, NDUFAF1, P4HA2, PFKL, PLOD1, SPAG9, SPCS1, VPS29

Column: nihms863507.pdf-0-Protein_name_3; nihms863507.nxml--Protein_name_3
Genes (15): ADAM9, APP, CALR, CHD1, COXFA4L3, ECE1, EIF4A2, GANAB, JAK1, LGALS1, P3H1, PLOD2, PPIC, RFTN1, USP33

Column: nihms863507.pdf-1-Unnamed_0; nihms863507.nxml--Protein_name
Genes (5): APP, B4GALT5, CD82, GANAB, TCF3
